Paper: PMC4687848
Source: Rummagene, which extracts columns of genes from supplementary tables. Genes are given as human symbols even where the study used another organism, and not in the table's order.

Column: pone.0145369.s006.doc-0-Gene_Name
Caption: and random primers. Real Time-PCR was carried out on cDNAs using primers listed in **S2 Table**  Specific TaqMan® primers used for quantitative real-time PCR analysis.(DOC)  Click here for additional data file
Genes (22): CCN5, MMP1, ID2, FGF7, GREM1, MMP3, B2M, TNC, ANGPTL4, ANGPTL2, SFRP2, PPIA, MGP, LAMA2, COL11A1, CXCL12, DKK3, TBP, COL3A1, GAPDH, WNT5A, COL7A1
